Paper: PMC8841872
Source: Rummagene, which extracts columns of genes from supplementary tables. Genes are given as human symbols even where the study used another organism, and not in the table's order.

Column: fneur-13-751912.nxml--Unnamed_0
Caption: activator inhibitor (PAI)-1, and platelet-derived growth factor (PDGF)-AA than the matched patients in Non-sICH (**Table 2**)  Detected pretreatment serum levels of identified biomarkersMean ±SD, pg/mlCRPGDNFIFN-γIGFBP-6IL-4LYVE-1MMP-2PAI-1PDGF-AA
Genes (7): CRP GDNF IGFBP6 IL4 LYVE1 MMP2 SERPINE1
